Paper: PMC13780486
Gene lists read by software from the paper's tables and supplementary files (Rummagene). Names were converted to human gene symbols, whatever the organism studied; row order is not kept.

Column: v1.xml-Table_2-Antibodies
Genes (8): ACTB BAX BCL2 CTSD LAMP3 MAP1LC3B SNAI1 SQSTM1

Column: KAUP_A_2700025_SM0598.docx-0-Gene
Genes (6): ATP6V0A1 ATP6V0D1 ATP6V1A ATP6V1B2 LAMP1 LAMP2
